Gene lists read by software from the paper's tables and supplementary files (Rummagene). Names were converted to human gene symbols, whatever the organism studied; row order is not kept.

Genes (11): IL10 IL13 IL17A IL18 IL2 IL22 IL27 IL4 IL5 IL6 IL9
Column: v1.xml-Table_1-Cytokine

Paper: PMC6482375
